Source: Rummagene, which extracts columns of genes from supplementary tables. Genes are given as human symbols even where the study used another organism, and not in the table's order.

Genes (792): PRMT2, RBM11, APOBEC3H, ATN1, HLTF, PRKCA, EXOSC4, MORF4L1, RBX1, HMG20B, NCOA6, DZIP3, HINFP, RBM15, KMT2C, ACTL6A, CDK5, SENP1, PHC1, MOV10, NFYB, PARP1, DPPA3, RSRC1, SRSF12, USP44, RBFOX1, PHF20L1, HCFC1, GFI1B, L3MBTL2, SRSF1, INO80E, DEK, LRWD1, CIT, SETMAR, EXOSC3, ATXN7, APOBEC3C, YEATS4, BANP, ACTR8, SAP30L, WAC, RBM5, YWHAZ, PRMT8, AIRE, UBR7, KAT8, EMSY, HIRA, BABAM1, KMT2B, ELP2, ASF1B, VPS72, PRMT1, GADD45A, WDR77, ASXL2, RBM4, SMYD4, CDC73, CDY2B, L3MBTL1, PPP4C, PBRM1, SAP30, PPM1G, EXOSC5, MYSM1, UHRF1, SP140, ZNF541, NSD1, PHF10, ARRB1, SMARCB1, MAP3K7, OIP5, GTF3C4, PKM, MTA2, BRD4, KDM1A, PRKAA2, ACTR3B, SGF29, USP7, SETD6, ZGPAT, SS18L2, NUCLEOLIN, TDRKH, PHF19, ASH2L, UBE2D1, TADA2B, DDX5, IKZF1, IKZF3, HNRNPL, CHD7, TAF12, RUVBL2, YTHDC1, SRSF10, ATF2, KAT6A, EYA2, BPTF, BRCC3, PBK, NAT10, PPP2CA, MAX, SCMH1, APOBEC3A, PRDM9, BAZ2B, DDB1, FBRSL1, NAP1L4, CDYL2, CHD3, KANSL2, U2AF2, TLE1, KMT2E, HP1BP3, HJURP, BRD3, TET2, LAS1L, ANP32B, ATR, TAF5L, KAT6B, CUL3, PPP4R3B, PAGR1, MEAF6, TET1, TRIM27, ARID1B, RCOR3, CBX7, KMT2A, EXOSC7, RBM17, TRIM16, ING1, CDK17, METTL13, TNP1, RBM24, POLE3, ING4, WSB2, NPAS2, PRKAB2, NBN, NEK6, RNF40, RYBP, EID2B, MTF2, NUP98, PCGF2, TAF1, DDX21, AEBP2, DNAJC2, RAD51, ZBTB7C, INO80, KAT2B, UBE2A, RUVBL1, RBM7, TRIM24, ELP5, TBL1XR1, RRP8, CHEK1, SIRT2, TAF7, KDM4C, RPS6KA4, EP400, EXOSC1, GFI1, SIN3A, DPF1, HLCS, SETDB1, SETD2, MAZ, PELP1, NSRP1, PRKAG1, TTK, FOXA1, PRMT6, TAF4, MSL2, KMT2D, TOP2B, HDAC8, RNF8, RMI1, TAF6, CHD1L, RSF1, ZFP57, KDM2B, SAP18, PADI3, MBNL3, MCRS1, USP17L2, MIS18A, ACTB, HNRNPU, LEO1, RAD54L, EZH2, PRDM5, JARID2, NSD2, HDGFL2, AURKA, KDM8, CUL4B, RAD54L2, TET3, ZBTB16, TAF6L, MYO1C, NCOR1, UHRF2, A1CF, PCGF1, PHF12, GTF2I, APOBEC2, CHRAC1, CBX8, DPF3, BRD8, TRA2B, PAK2, EEF1AKMT3, MBD2, PADI1, NFYC, PHF20, ZMYM2, YAF2, ZMYND11, NFRKB, TAF9, ZNF592, RARA, STK4, EEF1AKMT4, HMGN1, SCML4, BRWD1, REST, NEK9, ASF1A, KDM4E, KAT7, PRKAB1, PRKAA1, KDM5D, DAXX, KMT5A, EPC1, SMARCA5, ZNF532, FOXO1, AURKB, MBD6, ASXL1, JMJD1C, SNAI2, BACC1, MBD4, BAZ2A, MAGOH, BRPF1, KEAP1, CELF4, ELP6, EID2, PUF60, KDM7A, TLE4, PRKAG2, RBBP4, RAG2, TAF1L, PRKCD, CUL5, HMGN3, SMARCD3, PQBP1, PCGF5, WDR82, YY1, DNMT1, HDGF, RBM15B, MTA1, PRDM1, ALKBH5, ZBTB7A, CELF2, MLLT10, CHD8, HDAC11, TRRAP, PADI4, USP3, POGZ, TNP2, ZCWPW1, ZZZ3, SMARCC1, CDY1B, ASH1L, PRKCB, PDP1, GADD45G, PHF13, MIS18BP1, CBX2, ZNF516, APOBEC3G, NAA60, CHTOP, FOXP3, PHIP, KDM5A, ZBTB33, KDM1B, BMI1, UTY, HMGN2, SRRM4, SCML2, PTBP1, USP12, SMARCD2, RBMY1A1, FOXP4, ALKBH4, NIPBL, BRMS1, TLK2, KDM3B, BCORL1, RAD54B, TAF3, CBX6, ZNF687, AICDA, APBB1, CLNS1A, METTL14, HDAC4, RPS6KA5, SPEN, RBBP5, PAF1, DNAJC1, CHAF1B, BRD7, CELF3, SUV39H2, EYA3, MEN1, MBIP, RCOR1, EXOSC2, PRKDC, HDAC7, HDAC9, PRDM13, USP16, PPP4R2, TDRD7, PRMT7, TAF5, KMT5C, HDAC6, BARD1, CUL1, SLF1, KDM5C, ZC3H13, USP15, TAF10, MLLT1, SRSF3, YWHAB, DDB2, JADE2, SUPT7L, USP22, YEATS2, SYNCRIP, USP36, METTL16, VRK1, FOXP2, PHF14, JMJD6, SUV39H1, NTMT1, BRMS1L, SMARCA4, KDM2A, METTL4, ARID2, PPP4R3A, BRD1, PHF1, CENPC, HAT1, HMG20A, MBNL1, ELP3, PCGF3, TRUB2, VDR, CHD5, OGA, EPC2, RBM25, ZMYND8, SIRT7, CDY2A, CDK1, PKN1, APOBEC3B, OGT, TRIM33, PRDM2, RBM8A, MAPKAPK3, SRCAP, PCGF6, CDK7, ANP32E, HDAC1, MBD5, SMYD2, TOP2A, SMARCA2, SAP130, JADE3, ENY2, ATAD2B, RNPS1, CHD2, ATF7IP, DPY30, USP21, PRDM11, WTAP, TAF8, RB1, KAT5, CHD9, SRSF6, EZH1, CELF6, APOBEC1, BRD2, SUDS3, MST1, HDAC2, ARID4A, HCFC2, TYW5, FBRS, ASXL3, DOT1L, CHD1, HIRIP3, KDM4A, ADNP, BRD9, SMARCD1, PRKAG3, MORF4L2, KDM5B, JAK2, UIMC1, NSL1, CARM1, EHMT1, UBE2E1, CBX1, PRDM7, PARP2, RBBP7, BRPF3, MPND, PARP3, APOBEC3D, ARID1A, DNMT3A, TDG, MBD1, CELF1, BRWD3, CDK3, CSNK2A1, JADE1, NSD3, KLF18, CBX5, KMT5B, PRDM14, ING3, BAZ1A, CBX4, SETD1A, PRDM16, SFMBT2, SETDB2, MBTD1, DMAP1, RPUSD3, EHMT2, CECR2, TDRD3, MSL3, FTO, GADD45B, SFPQ, KDM6A, CHD4, AURKC, UBN1, L3MBTL3, RNF168, DDX17, MECP2, SFMBT1, BCOR, CDYL, DDX50, SF3B1, NCOA1, METTL21A, ATM, NCOR2, SMARCA1, SIN3B, SMYD3, TAF2, DTX3L, KDM3A, SETD3, UCHL5, HMGN4, ATRX, VIRMA, CDK9, SKP1, APOBEC3F, DND1, PRDM12, JDP2, SETD7, L3MBTL4, KANSL3, UBR5, MLLT6, HNRNPM, DNMT3L, BABAM2, ZHX1, CBLL1, PAXIP1, KDM4B, TSSK6, MYBBP1A, USP11, RING1, HELLS, SMARCE1, RAI1, METTL3, ERCC6, GATAD2B, THRAP3, PADI2, PRDM4, SUPT3H, UBE2D3, PCNA, UBE2T, NPM1, RIOX1, KDM4D, BRCA2, HIF1AN, NSUN6, HDAC5, HR, EXOSC8, SIRT6, CTR9, PARG, MRGBP, KAT2A, EYA1, PHC2, TFDP1, NPM2, CTCF, TFPT, HMGN5, CLOCK, TP53, PHC3, ABRAXAS1, ACTR6, SUZ12, SUPT6H, DAPK3, DPF2, NAP1L2, CDY1, YWHAE, SAFB, ACTL6B, SET, DR1, CRB2, RAG1, SF3B3, BRDT, SHPRH, RNF20, CTCFL, SLU7, HUWE1, INO80C, TAF9B, MSL1, PRDM6, RPS6KA3, TRIM28, PIWIL4, MGA, SUPT16H, ING2, SENP3, CXXC1, EXOSC6, PHF21A, BMAL1, TADA2A, CTBP1, PRPF31, EXOSC9, SATB2, ATXN7L3, SETD1B, LBR, WDR5, HDAC10, RIOX2, TONSL, PRR14, HMGB1, ALKBH1, DHX9, ARID4B, PSIP1, TLE2, UBE2B, APEX1, TP53BP1, BAP1, TADA3, SS18L1, SAP25, HSFX3, UBE2N, GSE1, FOXP1, EED, CDC6, CTBP2, UBR2, TLK1, PRMT9, USP49, NSUN2, ZNF217, ABRAXAS2, PRMT5, BRCA1, SSRP1, GLYR1, BUB1, SMARCC2, ACTR5, ING5, EIF4A3, RNF2, ANP32A, USP46, ZNHIT1, UBE2H, PPARGC1A, HSPA1A, TADA1, CUL2, FBL, BAHD1, CREBBP, NTMT2, GATAD2A, HDAC3, ZMYM3, ERBB4, CHAF1A, INO80B, SMYD1, SETD5, KANSL1, MPHOSPH8, MBD3, SMARCAD1, NCOA2, SATB1, KDM6B, HSPA1B, CBX3, ATAD2, ELP1, INO80D, SP1, MASTL, SPOP, HASPIN, EYA4, PRDM8, MDC1, TEX10, RLIM, GATAD1, SMARCAL1, E2F6, NOC2L, CIRSR, CHD6, SP100, CDK2, ZNF711, SFSWAP, ELP4, CUL4A, CHUK, RCC1, BAZ1B, NAP1L1, MTA3, KHDRBS1, PHF8, SIRT1, CELF5, NCOA3, DNTTIP2, DNMT3B, EP300, ZRANB3, NASP, MSH6, EID1, PHF2
Column: 41598_2023_49770_MOESM2_ESM.xlsx-Sheet1-gene

Genes (149): BAHD1, PCGF6, AICDA, ZRANB3, PHIP, HP1BP3, SPOP, YEATS2, GADD45G, BAZ1B, GTF3C4, BRD4, PRDM7, BUB1, BRPF3, PSIP1, DOT1L, DEK, GATAD1, HDAC5, WAC, TDRD3, CHD7, RSRC1, DTX3L, ACTB, MBTD1, ARID4B, SP140, KHDRBS1, SENP3, TRIM33, SUPT6H, HMGN2, MTA1, LEO1, DPPA3, SET, ZBTB33, RNF168, MAP3K7, THRAP3, OIP5, SUPT16H, TRIM24, ACTL6A, PADI4, CHD2, SCML2, CBX5, CHAF1B, EZH2, EYA3, TLK1, HSPA1A, CTCFL, U2AF2, NSUN6, TEX10, HELLS, SIN3A, USP16, SUV39H2, PARP2, PRDM1, PRDM14, PRKCD, AIRE, SENP1, ANP32E, UCHL5, SFMBT2, RAD54L, PHF14, SMARCA1, PHF19, SUZ12, SATB2, RBM15, GATAD2B, ANP32B, ATAD2, PRKDC, ING5, REST, MTF2, DNMT3B, BRWD1, PRDM9, TTK, YTHDC1, ERCC6, NEK9, SMARCC1, CHEK1, TFDP1, UHRF1, CHAF1A, ATM, HCFC2, BRCA1, PBK, PAXIP1, CIT, EXOSC2, RBBP4, RB1, DZIP3, BRD2, CDK2, ARID1B, WDR5, CBX1, DDX50, USP49, GFI1B, PRMT5, MSH6, ARRB1, SMARCA4, ADNP, RAD54L2, PRDM5, PPP2CA, TAF5, SMARCAD1, MTA3, BRWD3, ASH1L, DHX9, GTF2I, ACTR6, MGA, ARID4A, EXOSC9, HDAC2, BRD9, ASF1B, SCMH1, NSD1, PHF13, MDC1, RCOR1, APOBEC3F, SUDS3, DNMT1, TOP2A, PRKAB2, APOBEC3G
Column: 41598_2023_49770_MOESM6_ESM.xlsx-Sheet1-epigenetic_factor

Genes (8): PSIP1, ACTR6, CHD2, HMGN2, SP140, CBX5, SFMBT2, SMARCA4
Column: 41598_2023_49770_MOESM7_ESM.xlsx-Sheet1-id

Genes (67): KLRK1, CD40, FUT1, RAET1E, PDCD1, PVR, MSC, TNFRSF13B, TNFRSF14, HAVCR2, ADORA2A, TNFSF13B, TGFBR1, BTLA, CTLA4, PDCD1LG2, VTCN1, IL6R, CD80, ICOS, TNFRSF18, TNFSF4, TGFB1, MICB, NT5E, TNFSF9, TNFRSF25, CD28, CD96, IL2RA, CD86, CD160, BTNL2, TNFRSF13C, ULBP1, ENTPD1, KIR2DL3, CD276, CD48, KIR2DL1, ICOSLG, IL6, TNFRSF4, TNFSF13, KDR, TNFSF15, MATN1, TNFSF14, IL10, TNFSF18, CD274, CXCR4, CXCL12, CD40LG, KLRC1, LTA, TNFRSF8, IL10RB, CSF1R, LAG3, TNFRSF9, TNFRSF17, HHLA2, NT5C2, DCX, CD244, LGALS9
Column: 41598_2023_49770_MOESM13_ESM.xlsx-Sheet1-Cell

Paper: PMC10789798
